Source: Rummagene, which extracts columns of genes from supplementary tables. Genes are given as human symbols even where the study used another organism, and not in the table's order.

Genes (5): AGTR1, AGTR2, CCL2, GAPDH, PTGS2
Column: 41598_2019_Article_54259.nxml--Gene
Caption: The mRNA expression levels of AGTR**1**  Primer sequences used for gene expression analysis by qPCRAGTR1AGTR2COX-2IL-8IL-1βMCP-1GAPDH

Paper: PMC6920421
